Paper: PMC7540448
Gene lists read by software from the paper's tables and supplementary files (Rummagene). Names were converted to human gene symbols, whatever the organism studied; row order is not kept.

Column: EJHF-22-1239-s001.docx-2-Biomarker; EJHF-22-1239-s001.docx-3-Unnamed_0
Caption: An overview of disease domains of biomarkers involved is provided in online supplementary Table **S1**  Table S1. Disease classification of biomarkers included in the OLINK CVD III assay. Table S2. Assay information. Table S3. Sensitivity analyses restricting our analyses only to survivors with a T‐classification of ≥2. Table S4. Association of biomarkers with survivors treated with chemotherapy alone vs. controls  Click here for additional data file
Genes (16): KLK6 TIMP4 CTSZ SPP1 HSPG2 FABP4 PI3 GDF15 CXCL16 CNTN1 PCSK9 TFPI IGFBP7 RARRES2 CCL2 SCGB3A2

Column: EJHF-22-1239.nxml--Biomarker
Caption: history of or current CVD, treatment with anti‐hormonal therapy and treatment with radiotherapy (Table **2**)  Association of biomarkers with left ventricular ejection fraction after correction for age, renal function, body mass index, history of or current cardiovascular disease, treatment with anti‐hormonal therapy and treatment with radiotherapy in survivors treated with chemotherapy and/or radiotherapyTNFSF13BGal4MCP1KLK6FABP4GDF15SCGB3A2RARRES2CXCL16PI3IGFBP7CNTN1TIMP4OPNPCSK9PLCCTSZGal3TFPI
Genes (17): IGFBP7 TIMP4 CNTN1 CXCL16 CCL2 GDF15 KLK6 FABP4 PI3 CTSZ SPP1 TNFSF13B RARRES2 SCGB3A2 TFPI PCSK9 HSPG2
